Paper: PMC10085545
Source: Rummagene, which extracts columns of genes from supplementary tables. Genes are given as human symbols even where the study used another organism, and not in the table's order.

Column: NIHMS1865119-supplement-MMC3.xlsx-Table_S3D_-_Evolution-Unnamed_0
Caption: 5% of the genes that fortified the difference in principal component 1 (Figure 5B; **Table S3A**)
Genes (652): S100A1, CCL17, ZCCHC12, GUCA2A, MTMR7, EMB, GPX4, CGREF1, TAX1BP3, RPL27A, S100A14, CCNT1, IMPACT, RASGRP4, HMGCS2, CST7, MAPK8IP3, SYCP1, TFF2, ARHGEF3, DNAJA4, HEPH, LAMB3, TRIL, KLK13, HORMAD1, TMEM53, FBXO15, CLDN7, COL4A2, SLC39A3, MAPK9, PGK1, ANKS4B, IGFBP2, FERMT1, PNMA5, FOXA1, CILP2, SLC9A7, B3GNT2, PRICKLE3, SLCO2B1, EPS8L1, NIPAL2, DOLK, BMP2, PPFIA4, LRRC31, RAB37, MUC1, LARS2, KLF2, PALM3, KLK12, PRKACA, RPL7, ERRFI1, GRIN1, ZBTB44, SLC5A5, GLYCTK, MOGAT1, STAT1, DDB1, LBP, FAM111A, MMP17, SOHLH2, PUS3, CCND2, PATL2, CACNA1A, ICAM2, GTF3C4, OCLN, PIK3CB, FDX1, NPPB, HTR1D, VSNL1, ASS1, PAH, SMARCA1, RAD9B, GGH, PTPRS, ALDOC, GSN, CLSTN1, OTUD7B, RHBDF1, PCDH7, MLLT6, ENPP2, BACE2, NPPA, ABAT, ZBTB16, SYT11, RPL37A, CRTAC1, UTF1, RPL7A, NOG, SLC6A19, ADAP1, RAB5C, AGPAT3, ERAS, CLDN1, HNF1B, GLI2, LTBR, ZDHHC2, TMEM45B, LDOC1, RPS7, RPS3, ADAMTS19, SLC5A2, CCNB3, MYLK3, RPS24, DIO2, CDC42EP4, LAP3, TMEM182, ATP6V1B1, DAB2, NPC1L1, RBMX, SERPINF1, SYN3, SOX9, ATP1A3, CXCR4, ANKRD35, COL5A2, CCDC136, SLC3A1, PHLDA1, SNX22, RNF4, PRR12, FAM89A, EIF4EBP3, FJX1, MYO1F, VAMP7, VMAC, SYT9, TRIM41, SOAT2, GTSF1L, NTNG1, HYAL3, ZFP57, C1GALT1, PFKP, TPBG, GAMT, MYL7, AIDA, COBL, IL27RA, FZD6, HMGCS1, EP400, CPA1, RHBDL2, SAMD3, EEF1B2, CCDC160, TRIM65, CCDC149, SDC1, B3GNT3, UNC93B1, WDTC1, TMOD1, ARG2, ATP6V0D2, ANXA3, IRF2, MARVELD3, PYCARD, WFDC1, PNMA1, ZMIZ2, INTS3, G0S2, RPL12, PTCH1, PURB, ERF, ENPP1, WIZ, FST, B3GNT5, PPP2R2C, GJB3, LRRC8E, GPM6A, MGAT5B, MORC1, NOS1, WRNIP1, RPL24, ZBTB12, NME5, CDYL2, RPL17, CAMK1D, TRPV2, RGS9, CHPF, SERPING1, MIA2, NUPR1, CTHRC1, ACTC1, GNB4, HPGD, AKAP1, OOEP, ACSS3, SLC1A1, PRSS8, RPS20, RBPMS2, RAD23B, NLRX1, RPL35A, NMNAT2, EPS8L3, TLL2, RNF169, COL4A1, CIC, SWI5, NDFIP1, KCNK13, VWCE, F13B, HAO2, SULT6B1, HSPB8, SERPINH1, RPL32, CPNE2, PIM2, EOMES, NFKBIE, PTS, SLC25A21, PPP3CC, FAM81A, DST, PDZK1, COMMD7, RNF187, PPP3CB, TMEM127, DKK1, FABP7, FCER1A, EEF1A1, GHRL, RPL6, OLFML3, CLDN6, CCL26, KHSRP, DMC1, GPAT2, SH3BGRL, MX1, FMO5, F5, IGF2, CRIPTO, MYL11, NSA2, HNF4A, TMEM59L, NFATC4, OLIG1, TMPRSS2, ARSB, PAIP2B, ITIH3, DLK2, COXFA4L2, RAMP2, SLC45A2, CDKN1B, EXOC4, SMPDL3A, KAT2B, EFNA1, NCF2, OTC, RPS9, POLR3G, FNBP1, RAD54L2, DUSP9, NT5E, GAS2, RPL22, LGR5, GPR155, USP49, RPS23, XAB2, GPRASP1, LBH, MAP3K12, SLC25A30, SLC6A15, KRT8, USP11, TRIML1, SPRY3, ATXN7L3B, ANO5, HAPLN3, SGCB, AK4, LIPG, TMEM150A, ZDHHC9, FKBP6, ROR1, MGP, NIPSNAP3A, NEDD4, AK1, GPRC5C, GDPD2, GLT1D1, SCEL, SMC1B, PRUNE2, GATA4, AQP3, CAMK2B, MAPT, PLA2G1B, OSTF1, RIMS3, U2AF2, RCOR2, SELL, SLITRK4, FAM151B, BMP4, CHTF8, PLG, TM4SF5, CDH17, TUBB2B, DAZL, CAPN5, PRRC2B, TMEM125, HNRNPUL1, KLHL4, HS6ST1, ESRRB, PTGER3, VIM, GNG3, TNRC6C, MEST, HDHD3, TRIM21, HNRNPK, NKIRAS2, EDNRB, TFPI2, SLC2A6, WTIP, SCAMP5, RNASE1, FLRT3, HYAL2, DGAT2, MBNL3, CD300LF, C1QTNF9, MCF2, CHMP4B, TMEM62, RGN, UCN, PTGS1, ZG16, GULP1, MFSD2A, PRDX5, IGF1R, IPMK, TPT1, KRT18, HEBP2, NPHS1, HAGH, TEF, CER1, FBXL19, FGB, FNIP2, SLC39A8, AKT3, FRMD3, NXPH2, SCAF1, VAT1L, COL23A1, PABPC1L, RSPH1, REV3L, SERPINC1, TEX14, FGF4, ALPL, RUNDC3A, GLTPD2, SLC38A4, TSPAN8, PHC1, LGALS4, ACOX2, VMO1, POSTN, SFMBT2, RPS15A, RPS28, TFCP2L1, RAB25, PITX2, GRAMD1C, CACNG7, TNKS2, RAB32, SGSM1, DSG3, SLC41A1, SOCS7, FOXO3, GATA6, URM1, STAC2, EPHA1, BGN, IGSF5, SPON2, GNG2, CFI, MEGF8, NANOG, ISYNA1, CAND2, SPP1, SLC25A29, CDC42EP1, THSD7A, KLK10, COL3A1, DMRT1, LHFPL2, CREB3, PPP1R8, CBFA2T2, RPS4X, FGG, CALM3, FGL1, CD8A, ZFHX2, F10, TCF20, PRMT8, NR0B1, TUBAL3, ARHGAP40, APOF, TNRC6A, RPL23, ARHGAP32, CDH6, SFR1, SLC16A3, RGS5, GAP43, SOX2, SERPINF2, GPX7, IGFBP3, TAF15, PDAP1, TAC1, NES, HPN, PAQR5, EML5, VIL1, DSC3, DSC2, SLC40A1, GLI1, AIRE, SETDB1, MPND, HMCN1, CD82, NEFH, RPS18, RPL39, GRIK3, SERPINA5, CHST7, AARD, IGFBP6, PTP4A3, ATP1B1, KRT7, PDCL2, SLC16A14, TM4SF1, MON1A, TNFRSF21, SLC34A2, LRRC34, CMKLR2, SEMA6D, RNF17, SLC10A3, STRA8, PLA2G7, CDA, PLIN2, GRIK5, SLC27A5, TMEM179, GREB1, BMP10, SLC7A8, MSI2, FGA, C1QTNF3, SP1, KRT19, RPL28, GIGYF1, TLE3, CBX7, TRH, APOA4, TAOK2, FGFR4, TDRD12, GAL3ST1, USP7, ATP8B4, PTMA, FOXA2, LSM14B, EIF5A, MUC13, PCYT1B, ANKRD1, POFUT2, RANBP3, JAM2, PIM1, CRABP1, MGST1, CERK, PPP1R1A, SULT4A1, FOXA3, ATXN2L, ECHDC1, JAKMIP1, POGK, DLGAP3, FKBP4, EPDR1, PID1, TCP11, SERINC5, CMTM8, PLK2, EDN1, PTMS, APOA1, ADARB2, DGKD, ZWINT, HSP90AA1, DNMT3L, BCAM, RBMXL2, MEX3A, REG4, RBM44, DNMT3B, JAG1, PLSCR4, RPL31, MEP1B, SYCE2, DDX17, SLC25A36, RPL4, BAIAP2L1, STMN2, ALKBH4, INPP5D, DTX1, DNAJC6, BAHCC1, NAT8, SACS, PLLP, RBP2, HNRNPUL2, STAG3, TMC4, NACC1, UNC13A, HSD17B14, CDH2, RPS12, MAP3K10, TAP2, MYL6B, WNT11, PIK3IP1, MAPK4, RPL11, POU5F1, PIPOX, ENPP6, PRSS12, SLC4A8, TEX15, TMEM37, NFE2L3

Column: NIHMS1865119-supplement-MMC3.xlsx-Table_S3E_-_Selection-Unnamed_1
Caption: 5% of the genes that fortified the difference in principal component 1 (Figure 5B; **Table S3A**)
Genes (49): FGA, MUC1, POFUT2, COL4A1, TRIM65, BAHCC1, RBM44, FBXO15, MAPT, COL5A2, COL3A1, LAMB3, COBL, CCNB3, CDH6, FAM111A, TRH, IL27RA, ZG16, PUS3, GPX7, AARD, MORC1, MCF2, CDH17, RSPH1, CACNA1A, MAPK8IP3, AIRE, SERPINA5, RGS5, GPX4, GPRASP1, MYLK3, SYCP1, SERPING1, SYCE2, APOF, IGFBP6, USP11, KRT8, NES, ECHDC1, MUC13, LTBR, PPFIA4, GSN, CLIP2, TFF2
